Paper: PMC5314135
Gene lists read by software from the paper's tables and supplementary files (Rummagene). Names were converted to human gene symbols, whatever the organism studied; row order is not kept.

Column: mmc1.docx-2-Unnamed_3
Caption: Online Data
Genes (14): LOX, CCDC92, GIGYF2, PECAM1, FBF1, TMEM116, PDLIM5, SCARB1, ARHGEF26, LRP1, C2, HPR, DHX58, NAA25

Column: mmc1.docx-4-Transcript
Caption: Online Data
Genes (6): SCARB1, KCNJ13, CETP, GIGYF2, LRP1, CYP21A2

Column: mmc1.docx-5-Locus_Name
Caption: Online Data
Genes (43): TRIB1, SWAP70, LPA, CETP, LPL, ADAMTS7, SMAD3, PLG, GUCY1A1, UBE2Z, SORT1, LRP1, PLPP3, KCNK5, EDNRA, FLT1, JCAD, APOB, PHACTR1, BCAS3, MIA3, LIPA, PCSK9, ZEB2, HDAC9, HHIPL1, C2, IL6R, ZC3HC1, WDR12, CXCL12, SMG6, KSR2, MRAS, TCF21, SCARB1, SH2B3, LDLR, NOS3, PDGFD, ANKS1A, KCNE2, ABO
